Paper: PMC9560165
Source: Rummagene, which extracts columns of genes from supplementary tables. Genes are given as human symbols even where the study used another organism, and not in the table's order.

Column: elife-81755-fig5-data5.xlsx-MS_H3_APEX_RR_DEP-Unnamed_3
Caption: RBBP7, RBBP4 (RbAp48), and MCM2 (Figure 5G and H and Figure 5G and H, **Figure 5—source data 5**)  Processed mass spectrometry data for H3.1-APEX2 at 0 and 120 min after addition of rapamycin.Total precursor intensity and p-value used in Figure 5G and H
Genes (843): SEC61A1, HK1, EPRS1, PHF6, ANP32A, RPS20, RACK1, SLTM, NACC1, GTF2I, MACROH2A1, SLC25A10, CDC42, RPS13, ACTN4, RPL7A, ADRM1, PSME3IP1, MFF, RPL14, YIPF5, RPLP0, LARP4, RBFOX2, LMNB1, LARP1, FTSJ3, TMEM219, AZGP1, PFN1, KIF4A, HNRNPA2B1, PRDX1, KIF5B, DDX3X, CAND1, TUBA1C, SLC1A5, PGAM2, EBNA1BP2, ASCC3, HSPA8, ASS1, VAPA, XRCC6, TSLIG3B, TAGLN2, POF1B, EIF4B, ZNF461, NENF, PABPC1, H2BC15, YWHAE, BZW1, RRP1B, RPL18, SEC31A, ANLN, NUP88, TMPO, RPS9, MTHFD1, SF1, SPTLC1, TMED2, NUMA1, RAB34, RTF2, CLU, H2BC26, RPS27, HMGA1, RAB1B, RPA2, ALDOA, NRDC, VDAC2, ACLY, SNU13, FUS, GNL3, ARCN1, PRKDC, CHORDC1, ABCE1, DDX39A, SF3A3, CPSF7, PHB2, DHX15, MYBBP1A, RPS11, TCEA1, CNN2, PHF5A, MTX1, BAG3, RAB2A, GCLM, NUP188, SYNJ2BP-COX16, TNPO1, CAPRIN1, ZKSCAN7, RPS7, MCM2, C11orf98, SPRR4, RHOA, KRT18, IMPDH2, EFTUD2, RAB8A, RCC2, KHDRBS1, MAVS, NPR3, RMDN3, DSP, OR52E2, VCL, EMD, SNRPN, CANX, CDCA2, RPL4, SLC39A7, PUF60, SCCPDH, RPL11, PDIA4, ATP5F1C, RPS2, CACYBP, NFIC, RAB5C, EZR, PSME3, NAP1L1, TBC1D15, LCN2, SART1, ELAVL1, HSP90B1, MAT2A, TMEM263, RBM28, YWHAB, TKT, RPS27A, RPS4X, ZSCAN12, SF3B1, MARCKS, HACD3, HSPB1, RPL10, PKM, FBXO22, GBE1, TMSB10, MCM7, RPL30, FHL1, TRIP13, HCCS, PGRMC1, EEF1A1, HSD17B12, RPL12, USP14, NPM3, CTTN, RPL28, RAB14, KTN1, SLC25A44, COX4I1, CPT1A, TMEM165, S100A8, CHD4, NSUN2, TBC1D10B, TXNRD1, ATP2A2, HSP90AA1, RPL7, RPL23A, HNRNPA0, RBBP4, CBX8, RRP12, CCT8, ATP5IF1, NF2, SUPT5H, RPLP2, TMEM201, SF3A1, TOMM70, NONO, DNAJC8, ATAD1, TIMM50, COPB1, GPD2, RBM25, VRK1, HNRNPF, RAB7A, SFXN1, RABGAP1L, LAS1L, IMMT, RCN3, ITPR1, RPS14, DDX54, G3BP2, XRN2, CIAPIN1, RPL26, ACTA1, NEB, CISD2, TUBA4A, GANAB, SRRT, DDX5, TRIP6, TAF15, KPRP, LMAN1, MTHFD1L, RNASEH2B, MYO6, MID1IP1, PCBP2, AIMP2, TCOF1, CEBPB, HNRNPK, GEMIN5, SLC25A5, CISD1, EEF1G, PDCD6IP, GOPC, SFPQ, CIRSR, ACSL3, MYO1C, MNT, ZNF451, YLPM1, ARF1, RPS28, TOP2A, ALDOC, MYO19, MCM4, SEC24C, DDX24, PTMA, RAN, KRT6B, MPG, PCMT1, RAB32, DNM1L, GSPT1, SPRR2A, HK2, SPRR1A, EIF5B, HEXIM1, PDIA3, RPL35A, CAST, SLC25A46, TMEM33, PEG10, LRPPRC, RPS8, SLC7A5, SPCS1, MCCC1, PBK, DNMT1, CYCS, KDELR1, H1-5, RPL22, H1-4, SPRR1B, FADS3, NSRP1, SPAG7, XRCC5, RPL32, TACC1, SUB1, S100A11, RNH1, CHTOP, ANXA2, HNRNPD, MAP4, ALYREF, SHROOM3, HMGN3, PHB1, SEC61B, MGST3, FUBP3, ERP44, TXN, FBL, FADS1, RPS16, SCAF11, DDX21, ASF1B, ILKAP, SMARCA5, OCIAD1, POLR1E, RAB21, MCMBP, SRRM1, RPL5, HTATSF1, IPO5, RECQL, ACTG1, PTRH2, FLYWCH2, SRPRB, SUGT1, HNRNPU, SCD, TPM3, HNRNPH3, HNRNPAB, SKP1, CKAP4, AHSA1, TARDBP, TTK, RTN4, LDHB, SUGP2, H3-7, EIF4A3, DRC7, HSPD1, BNIP3, DDX46, ATP5MK, PSME1, MAPK1IP1L, PLEC, SLC4A8, ARMCX3, RPL34, AKAP8L, SQSTM1, CTPS1, FHL3, PRKCSH, MCM6, CLTC, DHX9, STXBP4, TANK, DMPK, H4C1, PRDX5, CCDC6, LTV1, ERGIC1, ZC3HC1, PRDX4, DYNC1H1, LMNA, RPL17, SLC16A1, CCNB1, EIF1AX, RPS26, USP48, HSPA1B, RPS3, CCDC86, YWHAZ, DDX17, EEF2, TARS1, HNRNPA3, TUBB8, ARMC10, SYNCRIP, RBM14, GTPBP4, ARMCX2, LENG8, SPRR2G, ATP5F1B, LMNB2, AUP1, FKBP4, ZYX, LIMA1, SMC3, SLC39A14, ATP5F1A, RPL35, MCCC2, DUT, PAWR, CLINT1, KCTD5, CAPZB, ZFR, CREM, ATXN2L, GSTP1, HMOX2, AHNAK, YY2, TUFM, MFN1, CSRP2, CALM2, FLNA, NUP205, RPS3A, RANBP2, SLC25A6, PRPF40A, U2SURP, BUB3, PLS3, RPSA, CBX3, H1-2, IVL, LASP1, UHRF1, HNRNPM, RPA1, SUPT6H, ATL3, MEPCE, ABCF2, RNF114, KHSRP, CKB, RPL3, THRAP3, FRG1, FAM120A, NAT10, HNRNPLL, AHCY, RBM17, UBA52, ABCF1, REEP5, ARL6IP4, HGS, HNRNPA1, FASN, ARF5, RRM1, PHGDH, KATNAL2, HSPH1, TXNDC5, MTCH2, RPS5, CCT2, DDX42, SRSF2, YBX1, EIF4A1, CAD, PPIA, RPL27A, MYO1B, NUP93, H2AC14, TBCB, G6PD, NME1-NME2, SERPINB4, NME1, NIFK, H2AC21, PLCL2, ZC3HAV1, NUP214, GAPDH, MYL12A, ADO, HSPA6, CCT3, CHCHD3, CYC1, RBM10, PDE3A, TIAL1, NPM1, ALDH18A1, EIF3C, DKC1, FUBP1, PCBP1, CCT6A, KPNB1, CAT, NOP58, ACSS2, RARS1, RBM4, SPRR2D, TSGA10IP, SEC22B, HNRNPH2, VIM, CD59, POR, PRMT1, KIF2C, API5, PPIL1, ANXA7, CCT4, MYL1, TSN, MYL9, HSPA5, RPL13A, HMGB1, TES, CSE1L, RPS6, TPM4, BST2, EBP, AARS1, LPL, ACTL6A, TPI1, CIRBP, DAZAP1, HNRNPL, RBM39, FKBP8, PPP1R12A, BANF1, HDAC2, PHF2, GMPS, PHF3, COX17, STAT3, BCLAF1, DYNLL1, CCAR2, SSR4, NUP98, EXD2, EWSR1, S100A7, SRPRA, RP9, SEC61G, BOP1, GNAS, DNAJA1, S100A9, PARP1, AKAP1, DEK, IRX4, EGFR, NFIA, TFDP2, MSH6, CDKN2AIP, CARM1, PPM1G, RPL27, PFDN2, EIF4G1, RPL18A, MKI67, PGAM5, UBAP2L, NOP16, SLC25A3, SPRR2E, HSPE1, MT-CO3, SCYL1, RPL36, RCN1, TUBA1B, NUBP1, DIDO1, HSP90AB1, DAB2, SEC11A, CBX5, RPS12, SLC25A11, TRAP1, CTNNA1, TOR1AIP2, SMARCC1, ACTB, CALML5, TJP1, GSTM3, ELOC, PTBP1, ERH, LUC7L, FHL2, TOMM22, SURF4, TMOD3, SF3B2, RPL36A, UBE2M, RBM6, ATAD3A, RPL8, AKAP8, H1-10, YWHAQ, TMED7-TICAM2, RPL6, MYO9A, TCP1, CYP51A1, NSA2, BRIX1, NCCRP1, U2AF1, ZNF207, KIF20A, HCFC1, PTPN1, POLR2B, NUDT21, CDC37, PPP2R1A, SRSF7, ADAR, MRC1, PDCD6, TUBB, PCCA, RAB18, RBBP6, RAB1A, SRSF1, RPS18, RPL37A, NDUFS6, FMN2, PABPN1, DCD, ACACB, NFKB2, C1QBP, RBBP7, RPLP1, SERPINH1, BASP1, RPL15, RPL31, COL6A5, GATAD2B, VCP, SRSF3, ZRANB3, SERBP1, CSRP1, TRMT1, HNRNPUL1, NUSAP1, ACACA, PTGS2, GFPT1, AFAP1, ANXA5, MASTL, LGALS3, MTA2, RPL21, HSD17B10, LDHA, PAICS, TOMM40, NUCLEOLIN, SRSF11, RTN3, ILF3, PFDN5, TECR, RPL23, TK1, SRP9, PRDX2, PRDX6, ZCCHC17, MISP, RPL24, THOP1, FAU, NT5DC1, SENP3, HNRNPDL, SLC2A1, HSDL1, RPS23, HDLBP, LRRFIP1, HDGF, RPL9, PRRC2C, SLC25A13, UBAP2, RPL29, FIP1L1, TMED10, HNRNPC, RPL13, NUP62, MYH9, PCLAF, SYNE1, SEC16A, MFN2, TPX2, POM121C, MYL6, ACOT9, VDAC3, BCL2L13, HNRNPR, OGFR, TFRC, CFL1, HNRNPH1, MYH14, RAB5B, PCCB, NUP155, TRIM28, PC, ANXA1, SEC23A, KPNA2, CELF1, MKRN1, RPS24, P4HB, CYB5R3, MYDGF, DSG1, NUP50, CPSF6, C11orf58, PXDN, RAB6A, CPS1, SAFB, LUC7L3, SLC25A4, RPS15A, CLCC1, RPL10A, HSPA9, B2M, SPCS2, BAZ1B, TBL2, AIP, IPO7, DLST, MYPN, IPO4, CCT5, DSTN, ALPL, NKAPL, PEF1, HLA-B, ARF4, PELO, ESYT1, ENO1, UQCRC2, RSL1D1, SRRM2, RPS10, MCM3, JUP, CALD1, SLC3A2, EIF5A, SLC16A3, VDAC1, NASP, RBM3, TUBB4B, CALR, NUP153, LGALS1, MATR3, EIF3A, SRSF4, QRICH1, RPL19, CALU, FLNB, EIF2S3B, UBA1, PPME1, S100P, ZNF669, RPS17, TPM1, C1orf174, PLCB4, ELOB, RER1

Column: elife-81755-fig2-data2.xlsx-MS_H4_Co_IP-Unnamed_3
Caption: Processed mass spectrometry data for CoIP of H4-eGFP WT and mutants ‘helix breaker’ (H4 HB) and ‘fold-disruptor’ (H4 FD).Limma linear model coefficients of normalised total precursor intensity used in Figure 2C, D and F
Genes (197): TRIM28, MCM7, RPLP1, KHSRP, RPL22, HSPA9, CHAF1A, ST13, TXN, SET, RAB1B, PPP2R2A, RPS11, RPS3, NAP1L4, RPL10A, HSPA1B, HAX1, RPL28, PSMB1, RPL31, PSMA4, RPL38, RPL6, TCP1, TSHZ3, RCC2, HSP90AB1, ZFPM1, CALU, ZNF521, CFL1, COX17, DNAJA2, PLS3, TUBA3C, RBBP7, GPRASP2, MAGED2, RPS3A, RPL27, CANX, FASN, PSMB7, PEF1, MCM2, PSMD11, NUCLEOLIN, GART, PSMD1, YBX1, ISOC2, MCM4, HNRNPM, RPL19, UQCC1, PSMA1, NPM1, TUBB, LRRC59, PSMC2, RPL3, PSMC4, KPNB1, PSMB4, PSMC5, RPS6, PSMA2, RPL15, SHPRH, CHCHD2, PPM1G, PSMC3, RPL10, ASF1B, IPO7, RPLP2, PSME3, RPS26, RPL12, PSMC1, HSPB1, FN3KRP, PSMD2, RPL7, PSMD7, BOLA2, RPLP0, C1QBP, NAP1L1, CPVL, PPP2R1A, PSMB3, SERBP1, PRMT5, SNRPA1, IRS4, RPS2, PSMC6, RPL24, ATRX, RCN2, RPL11, RPL37A, CRKL, PFN2, DNAJA1, TPP1, HAT1, RCN1, RPS16, HSPA5, RPL7A, PDCD6, RBBP4, CCT2, CAD, CSRP2, PSMD14, HSPA4, RPS15A, DNAJC9, RPL27A, RPL14, RPS14, RPL18, PSMA7, PCBP2, NASP, EEF1A1, ZFPM2, PSMD6, RPL23, RPS25, MCM6, RPS5, HSPA8, RPL4, RPL9, IPO5, RPS9, RPL36A, CTPS1, PSMA5, ALDH3A2, RPS13, HNRNPK, PSMB2, DAXX, UQCC2, RPL17, PSMD13, RPL18A, RPL13A, AKAP8L, ASF1A, PSMA3, PSMB6, YWHAE, PSMD3, RPS20, ADRM1, IPO4, PSMA6, RPS10, PSMD4, HSPH1, PJA2, PSMD8, RPS4X, RPN1, H3-3B, RPS8, SQSTM1, DNAJC10, H2BC12, HSPD1, RPL23A, PSMD12, RPS15, RPL13, NT5DC2, HDAC6, PSMB5, DNAJB6, RPS19, ACTB, CSE1L, ZNF423, CHAF1B, HUWE1, RPL5, RPS27A, RPS12, RPL30, RPS23, RPS18

Column: elife-81755-fig2-data1.xlsx-MS_H3_co_IP-Unnamed_3
Caption: Processed mass spectrometry data for CoIP of H3-eGFP WT and mutants ‘helix breaker’ (H3 HB) and ‘fold-disruptor’ (H3 FD).Limma linear model coefficients of normalised total precursor intensity used in Figure 2A, B and E
Genes (171): PPM1G, IRS4, SET, IPO4, RPS19, RPS27A, RPS9, PARP1, PSMC6, CRKL, TRIM28, RPS24, HSPA6, RPL4, FASN, DNAJA2, ATP5F1C, RPL3, EEF2, ACTG1, NAP1L4, RPL28, RPL7A, DNAJC9, RCN2, RPL11, RPL37A, NDUFAB1, RPS7, PSMD3, TMEM106B, PSMC2, RPLP0, RPL7, MOGS, RPS20, SQSTM1, RPL8, KHSRP, RPS2, RPL14, HNRNPU, RPL26, PSME3, SNRPA1, RPSA, RPS11, PFN2, RPS6, ADAMTS1, RPS18, HDAC6, PSMC5, CPVL, RBBP4, CFL1, HSPA8, RPL31, SRP14, RPS4X, RPS25, PTGES2, UBR7, RPL6, RPL22, RPL32, RPS15A, EEF1A1, PSMD13, HSPH1, RPL10A, BYSL, RPL13, PSMD11, RPL36A, RPLP1, RPL18A, PSMD2, DNAJA1, HNRNPM, EPRS1, LTV1, RPL18, CHAF1A, IPO5, H4C1, TXN, RPS10, RPL38, PSMD4, SSB, RPL10, RPS5, RPS3, RPL12, RPS26, ASF1A, HUWE1, RPL19, TUBB, RPL27A, ANP32B, C1QBP, ANP32A, RPS15, HSPA1B, RPS13, YBX1, HSPA9, LRRC59, RBBP7, RPLP2, RPL23A, CBX5, RPL35, RPL27, ASF1B, CBX1, RPL9, RPS14, COXFA4, RPS16, RPL13A, RPL23, H1-10, RPL36, HNRNPA1, PSMD1, NUCLEOLIN, HSPA4, PPIA, RPL24, KPNB1, PCBP1, HAT1, PDCD6, RPS8, RPL5, NPM1, IGF2BP1, ZC3HAV1, HSP90AB1, RPS3A, SYNCRIP, PSMB5, RPL30, HSPD1, CANX, RPS12, CHLSN, CSRP2, TUBA1B, BOLA2, COX17, NASP, DAXX, H2BC12, HNRNPD, CHAF1B, MAGED2, RPS23, RPL17, DNAJC10, NAP1L1, CTPS1, MTA1, RPL15, HSPA5, RCC2, CHCHD2, SERBP1

Column: elife-81755-fig5-data4.xlsx-MS_APEX_OMP25_control-Unnamed_3
Caption: Processed mass spectrometry data for APEX2-OMP25 control
Genes (434): KPLCE, TOMM40, SLC25A6, TUBB, AIMP2, FKBP4, PPIA, VAPA, TCP1, MATR3, ATP2A2, EBP, DNAH9, NACA, HSPA8, SSR3, EIF4A1, P4HB, HSPA1B, PPA1, EEF1G, RPL15, MCM3, PTGS2, RAB6B, SSR1, SHROOM3, SMC1A, TUBA1C, RPS27, LGALS1, HNRNPF, MKI67, VIM, H4C1, TOMM70, HNRNPC, CHAF1A, CACYBP, CSRP1, KRT18, DNM1L, HNRNPA0, RAB14, SQSTM1, TFDP2, EIF4B, GTF3C1, ALDOA, CCDC22, ARF4, FUS, PLIN4, TKT, RBFOX1, PLEC, PABPC1, CCT4, NUMA1, SF3A1, CPT1A, CDC42, RPL38, TPR, CFL1, ANXA7, CCT8, RBBP4, SERBP1, TTN, LASP1, HSPB1, TOMM22, TK1, FASN, LMNB1, RPL7A, ERH, SYNE2, HMGA1, ENO1, PRDX2, RPS17, CPS1, RPL29, DSTN, SLC2A1, PFN1, CSTB, CBX3, RPS19, SRPRA, CCT3, BAZ2B, MACROH2A1, RPL18, RPS3A, ANXA1, RAB5C, RBM14, RPS24, RPS9, RPL21, MCCC2, MT1G, ATP5F1C, DHX15, PRDX6, KIF5B, HLA-A, DHX9, SEC61A1, RHOA, RPL36, PRDX1, ACLY, KRT2, NPR3, FLNA, HNRNPAB, KRT9, TECR, TRIM28, FBLL1, RBM39, RPS10, CLTC, PTMA, CYB5R3, VCP, RPL19, HNRNPD, GTPBP4, RPS29, RPLP0, HSP90AB1, RPL22, RPL6, HSP90B1, RRBP1, RANBP2, PKM, NSUN2, HCCS, TRIP13, PDIA3, NPM3, PGAM1, RPL18A, RPL10A, H1-2, HNRNPL, TARS1, RPL26, YWHAZ, CCT5, MTHFD1, NUP93, PDIA6, SLC25A11, TFRC, ALYREF, RACK1, RPS13, RPS23, SLC1A5, SLC25A5, EIF3C, MTCH2, RPL36AL, ARL6IP4, NENF, NAP1L1, SLC25A1, RPL9, EIF5A, IPO5, TUFM, FLG2, PCBP2, RPL28, RPL35A, SEMG2, TRAP1, COPB1, RPS27A, GSTM3, KRT4, KRT1, RPS18, SEC22B, DNAJA1, RPL5, SLC7A5, HSPD1, EEF1A1, SAP18, CTPS1, TTC38, NAT10, MCCC1, RPL10, FKBP8, MYCBP2, IARS1, RNPS1, EIF3A, PGK1, MYH9, KRT7, CALU, RPL13, RPL30, RPS6, EIF3I, CAD, RBM25, HSPA9, RAB1A, NPM1, RPS12, ADO, NSA2, PSMD11, COX5B, NUP98, CCT6A, TEKT3, NME1, S100A11, RBBP7, GFPT1, CYP51A1, EIF3F, KPRP, NONO, AHNAK, KRT8, DARS1, DDX39A, ZNF90, KRT80, TAGLN2, B2M, SSRP1, LCORL, SLC16A3, RAB7A, RBM28, SRPRB, SLC16A1, AARS1, ATP5F1A, ZNF248, EZR, FUBP1, SON, RPS8, RPL11, RPS25, GSPT2, RAN, RPN1, HNRNPH1, DDX21, RPL4, PDCD6IP, RPS5, CKAP4, RARS1, RPS3, RPS4X, LDHA, STRAP, SLC3A2, CCT7, RPL13A, SLTM, FBL, LMNB2, SYNGR2, DDX5, RPL34, BRIX1, LMNA, CYFIP1, PHB2, BANF1, PDIA4, RPS20, H2AC12, RCN1, KATNAL2, RPL7, RSL1D1, ARFGEF3, CAT, CANX, RPS26, DYNC1H1, RPL37A, RPS7, SUB1, SSR4, SERPINH1, EBNA1BP2, SRRM2, HNRNPA2B1, COX4I1, MYL6, PSMC5, PHGDH, TPI1, TXNDC5, SUN1, HSPA5, SLC39A10, H2BC5, TRPV6, PTRH2, ASS1, SEMG1, HNRNPU, FIP1L1, RPS14, TOP2A, CUTA, PTBP1, ANXA2, SCD, YBX1, GAPDH, NUP88, MAT2A, HMOX2, DDX3X, HNRNPA3, RPL27, MAP4, CHORDC1, CALR, PSME2, PPP2R3A, RPL17, TMEM263, RPS15A, CPSF1, CAPRIN1, SYNCRIP, FAU, SRSF1, CIRSR, EWSR1, TPM3, RPL23, RPLP2, LDHB, CTTN, AIFM1, SLC25A3, TMSB10, AHCY, H2AZ2, CKB, RPL27A, MIF, NUP214, RPL23A, PCCB, DSP, SF3A2, RPL35, RRM1, RPL32, VDAC2, TXN, FARSA, KHSRP, EPRS1, RPL24, RPL8, TXNRD1, HRNR, KPNA2, RPL14, PRDX4, RPS2, EIF4A3, NUP62, RPL12, RPL3, RPL31, UBA1, PCBP1, EIF2S3B, MID1IP1, CCT2, LUC7L2, THRAP3, NUCLEOLIN, PRKDC, HNRNPK, PNN, EEF1D, RTN4, EMD, MYL12A, SMARCA5, ACACA, MYBBP1A, ESYT1, AGR2, TIMM50, MCM7, BAG2, PC, HNRNPA1, ARGLU1, PDCD6, KRT77, EEF2, PHB1, HSPH1, SUGT1, PCCA, OCIAD1, KRT10, ACTG1, DSG1, BASP1, RPLP1, HNRNPM, RPS11, ANXA11

Column: elife-81755-fig3-data1.xlsx-MS_native_gel_bands-Unnamed_3
Caption: total precursor intensity for top hits (full list in Figure 3—figure supplement 3 and **Figure 3—source data 1**)  Processed mass spectrometry data for eGFP-sNASP CoIP native gel bands.Total precursor intensity used in Figure 3G
Genes (50): RPSA, ACLY, RBBP7, KRT9, UBR7, USP7, RBBP4, DONSON, H3-3B, HSPA5, XRCC6, HSPA9, HSPA4L, PLS3, HSPA8, KPNA1, HSP90B1, KRT10, KPNB1, HSPA1A, ACTG1, LDHB, STIP1, KPNA2, KPNA3, HSP90AB1, ASF1A, PHGDH, HNRNPA1, HDAC6, EEF2, EEF1G, CAPZB, HRNR, PDIA6, KRT1, NASP, HNRNPA2B1, RPS27A, TPI1, KPNA4, ASF1B, CRKL, HSPH1, CPVL, HDAC10, HSPA4, PARK7, HAT1, PDIA3
